Source: Rummagene, which extracts columns of genes from supplementary tables. Genes are given as human symbols even where the study used another organism, and not in the table's order.

Genes (43): P2RY14 CNR1 NEGR1 CP UGT2A3 EDN2 IL18 GNB4 GPR143 ADCY5 GNA14 ENPP3 GRP ENTPD1 ANGPT1 ISL1 TLR4 HSPA1B PCSK9 HP QSOX1 EXO1 ADM GNG2 P2RX1 C5AR1 EGFR ITGB1 PTGS1 TNNT3 FSTL1 SNAI2 PTGS2 PF4 ADCY1 NES NTRK2 NOS3 FBN1 KALRN MMP2 LPAR1 BMP2
Column: OMCL2021-7394344.nxml--Gene
Caption: plugin of Cytoscape based on their degree value, and the results are shown in **Table 3**  The degree values of the top 50 hub genes in GSE33744EGFRCOX-2TLR4GNG2GNB4ADCY5ADCY1CCL6ITGB1NTRK2IL18QSOX1HSPA1BENTPD1MMP2PF4SLCO1A1UGT2B37ANGPT1LPAR1KALRNCYP4A14ISL1NOS3C5AR1CPTRFPCSK9NESEXO1FBN1UGT2A3GPR143PTGS1P2RY14ENPP3CNR1GNA14P2RX1EDN2GRPCYP2J13TNNT3HPBMP2SNAI2NEGR1FSTL1ADMABCB1A

Paper: PMC8464423
